Gene lists read by software from the paper's tables and supplementary files (Rummagene). Names were converted to human gene symbols, whatever the organism studied; row order is not kept.

Genes (19): DACH1, ALG3, ZCCHC3, SRRD, ESRRA, NPIPB15, DMKN, RNF157, RPL14, CAPN9, CAMKK2, KIAA0040, SYN2, C8orf58, PNLIPRP1, ZNF787, AMD1, MACC1, MAST2
Column: ijgm-14-8217.nxml--Gene
Caption: 22 significant SNP mutation sites and Indel mutation sites in this family were obtained (**Table 2**)  List of Significant Mutation Sites in PedigreeZCCHC3SYN2RPL14SRRDAMD1CAMKK2ZNF787RNF157NPIPB15ALG3KIAA0040MAST2ESRRAC8orf58PNLIPRP1DACH1MACC1CAPN9DMKN

Paper: PMC8605871
